Paper: PMC8964589
Source: Rummagene, which extracts columns of genes from supplementary tables. Genes are given as human symbols even where the study used another organism, and not in the table's order.

Column: 431_2021_Article_4287.nxml--Unnamed_0
Caption: splenomegaly, and granulomatosis have been identified thus far in a proportion of affected patients [**1**]  Genes associated with CVID and CVID-like disorders and their clinical phenotypesDNTMT3BKMT2DLIG4RTEL1SPINK5ZBTB24
Genes (25): BLNK, DOCK8, TNFRSF13C, DCLRE1C, IL12RB1, CR2, CD81, CXCR4, CD70, BACH2, BTK, IKBKB, CARD11, CD19, DNMT3B, CD40LG, CTLA4, CTNNBL1, GATA2, CD27, IKZF1, IL2RG, ICOS, IKBKG, BLK

Column: 431_2021_Article_4287.nxml--Unnamed_1
Genes (28): WAS, SPINK5, RAC2, PIK3CD, PIK3R1, LIG1, KMT2D, PRKCD, RTEL1, LRBA, IRF2BP2, RFX5, STAT3, TNFRSF13B, THBD, TNFSF12, VAV1, UNC93B1, NFKB2, IL21R, ZBTB24, TCF3, PLCG2, SH2D1A, IL21, NFKB1, LIG4, RFXANK

Column: 431_2021_Article_4287.nxml--Unnamed_2
Genes (26): NFKB2, RAC2, TNFRSF13B, IL21, KMT2D, ICOS, CD19, PIK3CD, BACH2, TNFRSF13C, PLCG2, IRF2BP2, TNFSF12, CTLA4, PIK3R1, LRBA, NFKB1, IL21R, STAT3, PTPRC, CD81, IKZF1, IL12RB1, TCF3, FOXP3, PRKCD

Column: 431_2021_Article_4287.nxml--Current_genetics_of_CVID_and_CVID-like_disorders
Genes (7): RAC2, LRBA, DOCK8, CTLA4, SPINK5, FOXP3, PLCG2

Column: 431_2021_Article_4287.nxml--Unnamed_4
Genes (21): CXCR4, CD27, DCLRE1C, IL12RB1, PIK3CD, PTPRC, DOCK8, NFKB1, FOXP3, PIK3R1, RNF31, TNFRSF13B, TINF2, WAS, LIG4, CD70, ICOS, PMS2, TNFRSF13C, GATA2, IKZF1

Column: 431_2021_Article_4287.nxml--Unnamed_5
Genes (15): ITK, XIAP, IL2RG, IKBKG, LRBA, STAT3, PIK3CD, SH2D1A, GATA2, CTLA4, CARD11, STXBP2, CD27, PIK3R1, CD70

Column: 431_2021_Article_4287.nxml--Unnamed_6
Genes (14): CD27, WAS, DOCK8, RTEL1, RFX5, CD70, ZBTB24, LIG4, IL2RG, LIG1, SPINK5, CD40LG, IKBKB, DCLRE1C

Column: 431_2021_Article_4287.nxml--Unnamed_7
Genes (5): SPINK5, RTEL1, LIG4, KMT2D, ZBTB24
